Source: Rummagene, which extracts columns of genes from supplementary tables. Genes are given as human symbols even where the study used another organism, and not in the table's order.

Genes (7): FAF1 FAM25C PEPD PABPN1L ABO PLEKHM3 PARP11
Column: main.nxml-Table_4-Nearby_gene

Paper: PMC10897551
